Paper: PMC11012638
Source: Rummagene, which extracts columns of genes from supplementary tables. Genes are given as human symbols even where the study used another organism, and not in the table's order.

Column: ijms-25-04095.nxml-Table_2-Protein_ID
Genes (10): SNX1 SNX18 SNX2 SNX3 SNX32 SNX33 SNX4 SNX5 SNX7 SNX9
